Source: Rummagene, which extracts columns of genes from supplementary tables. Genes are given as human symbols even where the study used another organism, and not in the table's order.

Genes (6): BRAF, FGFR1, FGFR2, KRAS, NF1, PTEN
Column: 40478_2018_551_MOESM1_ESM.xlsx-Table_S5-Unnamed_5
Caption: tissue from a second surgery after recurrence/progression was used in 5 patients (SF-GG-3, SF-GG-5, SF-GG-**1**)  Tables S1-S7. (XLSX 44 kb)

Genes (7): ABL2, CDC42BPB, ERC2, FGFR1, FGFR2, KIAA1549, KLHL7
Column: 40478_2018_551_MOESM1_ESM.xlsx-Table_S6-Unnamed_3
Caption: tissue from a second surgery after recurrence/progression was used in 5 patients (SF-GG-3, SF-GG-5, SF-GG-**1**)  Tables S1-S7. (XLSX 44 kb)

Genes (6): BRAF, GAB2, INA, RAF1, SHTN1, TACC1
Column: 40478_2018_551_MOESM1_ESM.xlsx-Table_S6-Unnamed_9
Caption: tissue from a second surgery after recurrence/progression was used in 5 patients (SF-GG-3, SF-GG-5, SF-GG-**1**)  Tables S1-S7. (XLSX 44 kb)

Paper: PMC5992851
